Gene lists read by software from the paper's tables and supplementary files (Rummagene). Names were converted to human gene symbols, whatever the organism studied; row order is not kept.

Genes (8): MMP14 MMP2 MMP9 S1PR1 S1PR2 S1PR3 S1PR4 S1PR5
Column: Table1.DOCX-0-Gene

Paper: PMC11637860
